Paper: PMC2991607
Gene lists read by software from the paper's tables and supplementary files (Rummagene). Names were converted to human gene symbols, whatever the organism studied; row order is not kept.

Column: v1.xml-Table_1-Unnamed_0
Genes (14): ABCC3 ABCC4 CES2 CYP2B6 CYP2C19 CYP2C8 CYP2C9 CYP3A4 CYP3A7 CYP4F12 CYP7A1 GSTA1 UGT1A3 UGT1A6
